Paper: PMC4599286
Gene lists read by software from the paper's tables and supplementary files (Rummagene). Names were converted to human gene symbols, whatever the organism studied; row order is not kept.

Column: oncotarget-06-16517.nxml--Symbol
Caption: fetal osteoblasts, osteosarcomas and pulmonary metastases derived from osteosarcoma. PDQuest and SameSpots software detected **1**  Identified proteins of the differentially expressed protein spotsCTSDRANBPIBCAS2UCHLILOC100130GLOIHSPB6STMNIHIST2H4AHSPB1CTSASELENBP1-RNF170ARPC3KRT1OUCHL1
Genes (10): CTSD, HSPB6, UCHL1, CTSA, ARPC3, H4C14, HSPB1, BCAS2, RNF170, SELENBP1
